Paper: PMC11615593
Gene lists read by software from the paper's tables and supplementary files (Rummagene). Names were converted to human gene symbols, whatever the organism studied; row order is not kept.

Column: mmc2.xlsx-Variant_List-Unnamed_7; mmc2.xlsx-Variant_List-Unnamed_174; mmc2.xlsx-Variant_List-Unnamed_175
Genes (25): ACKR1, KLHDC3, WDR6, MUC19, DALRD3, BAIAP2L1, CUL9, LAMA5, RPL14, RNF39, BCO2, OR3A1, DOCK3, ABHD14A, MCPH1, SNAP91, ASCC3, GABRR1, KBTBD8, ARHGEF12, ZW10, ATXN3, DNAH1, PGR, DAAM2
